Paper: PMC11907881
Gene lists read by software from the paper's tables and supplementary files (Rummagene). Names were converted to human gene symbols, whatever the organism studied; row order is not kept.

Column: 13287_2025_Article_4239.nxml-Table_1-Gene_markers
Genes (7): SPP1 KLF6 GAPDH DMP1 BGLAP RUNX2 DSPP
